Paper: PMC13691226
Source: Rummagene, which extracts columns of genes from supplementary tables. Genes are given as human symbols even where the study used another organism, and not in the table's order.

Column: ADVS-9999-e78319-s001.docx-0-Unnamed_0
Genes (5): CD44 GAPDH LGR5 PROM1 ZMIZ2

Column: ADVS-9999-e78319-s002.xlsx-Sheet1-Supplementary_Table_2
Genes (2030): AAAS AACS AAMDC AARSD1 ABCA3 ABCB4 ABCB9 ABCC10 ABHD10 ABHD12 ABI3 ABLIM2 ABRAXAS1 ABT1 ACAA2 ACAD9 ACADS ACADVL ACAP1 ACAP3 ACBD7 ACOT13 ACSF2 ACTA2 ACTB ACTG1 ACTG2 ACTMAP ACTN4 ACTR1A ACTR1B ACTR3C ACYP1 ADA ADAM11 ADAM12 ADAMTS1 ADAMTS6 ADAMTSL4 ADAP1 ADAP2 ADCY3 ADGRB2 ADGRF1 ADI1 ADK ADM ADORA2B AEN AFAP1L1 AFG2B AFMID AGAP2 AGBL5 AGPAT2 AHRR AIF1L AIP AJUBA AK5 AKAP12 AKIP1 AKR1C2 AKR1C3 AKR7A2 AKT1 ALAS1 ALDH1L1 ALDH4A1 ALDH5A1 ALDH9A1 ALKBH5 ALPK1 ALS2CL ALYREF AMOTL2 ANAPC11 ANAPC15 ANAPC2 ANAPC4 ANKRD1 ANKRD10 ANKRD13A ANKRD13B ANKRD13D ANKRD23 ANKRD36B ANKRD44 ANKS6 ANKUB1 ANLN ANXA10 ANXA3 ANXA6 AOX1 AP1M1 AP1M2 AP1S1 AP2A1 AP2A2 AP2M1 APBA2 APBB1IP APEH APEX2 APLF APLN APLP1 APMAP APOBEC3B APOBEC3G APOBR APRT ARF1 ARFIP2 ARFRP1 ARGLU1 ARHGAP11A ARHGAP11A-SCG5 ARHGAP11B ARHGAP19 ARHGAP22 ARHGAP29 ARHGAP30 ARHGAP40 ARHGAP45 ARHGAP9 ARHGDIB ARHGEF1 ARHGEF17 ARHGEF25 ARHGEF39 ARHGEF4 ARHGEF40 ARID3C ARID5A ARL3 ARL4A ARL6IP1 ARL6IP4 ARL8A ARMH4 ARPC5L ARTN ARVCF AS3MT ASAP3 ASB9 ASF1B ASGR1 ASIC1 ASL ASPM ASXL1 ATAD3A ATF3 ATG16L2 ATG4B ATG4D ATG9A ATOX1 ATP1A3 ATP2A1 ATP2C2 ATP5F1B ATP5F1C ATP6V0A4 ATP8B1 ATP8B3 ATRIP ATRNL1 ATXN10 AURKA AURKAIP1 AURKB AXL B4GAT1 BABAM1 BACC1 BAD BATF3 BAX BCAM BCAT2 BCHE BCKDK BCL2L1 BCL2L12 BCL6 BCR BDNF BEND7 BICD2 BIN1 BIRC5 BLOC1S1 BMPER BOC BOP1 BORA BORCS8 BORCS8-MEF2B BRD8 BRD9 BRIP1 BRME1 BRSK1 BTBD10 BUB1 BUB1B BUB3 BUD23 BZW1 C11orf68 C12orf60 C12orf75 C13orf46 C17orf113 C18orf54 C1GALT1C1 C1QL4 C1orf115 C1orf198 C1orf21 C21orf58 C2orf68 C4orf46 C9orf40 C9orf43 CABYR CACNB3 CACNG8 CACYBP CADM4 CALM3 CALR CAMK1 CAMK2G CAMTA2 CAPN5 CARD11 CARD8 CARHSP1 CASP3 CASP9 CATSPERH CAVIN1 CAVIN2 CAVIN3 CBFB CBR3 CC2D1A CCBE1 CCDC102A CCDC106 CCDC117 CCDC136 CCDC14 CCDC149 CCDC150 CCDC167 CCDC18 CCDC190 CCDC28B CCDC34 CCDC61 CCDC71 CCDC71L CCDC74A CCDC74B CCDC85C CCDC88A CCDC88B CCDC88C CCHCR1 CCM2 CCN1 CCN2 CCNA1 CCNA2 CCNB1 CCNB2 CCNC CCND3 CCNE1 CCNF CCNG1 CD274 CD68 CD83 CDAN1 CDC20 CDC25B CDC25C CDC42EP4 CDC42EP5 CDC45 CDC7 CDCA2 CDCA3 CDCA4 CDCA5 CDCA7L CDCA8 CDH24 CDH4 CDK1 CDK10 CDK14 CDK2 CDKN1B CDKN2C CDKN2D CDKN3 CDT1 CENATAC CENPA CENPE CENPF CENPH CENPI CENPK CENPM CENPN CENPO CENPQ CENPS CENPS-CORT CENPT CENPU CENPW CENPX CEP128 CEP131 CEP55 CEP57L1 CEP70 CEP72 CERK CES1 CES3 CFAP20 CFAP45 CFAP73 CFD CHAF1A CHAF1B CHCHD2 CHCHD6 CHD1L CHEK2 CHFR CHKB CHLSN CHMP2A CHMP5 CHMP6 CHMP7 CHRNB1 CHST14 CHSY3 CHTF18 CIB1 CIMIP2A CIP2A CISD1 CIT CKAP2 CKAP2L CKAP5 CKB CKS1B CKS2 CLEC11A CLIC1 CLIP2 CLMB CLN3 CLPP CLPTM1L CLSTN3 CLTB CMAS CMC2 CMIP CMTR1 CNN2 CNTROB COA1 COA4 COA6 COASY COCH COG4 COL11A1 COL13A1 COL17A1 COL24A1 COL27A1 COL4A3 COMMD4 COMMD7 COPS6 COPS7B COQ2 COQ5 COQ7 COQ8A COQ9 CORO1B CORO2A CORO2B CORO7 CORO7-PAM16 COTL1 COX10 COX4I1 COX5A COX6C COX7B2 COX8A CPA4 CPAP CPNE1 CPNE2 CPNE7 CPSF1 CPT1C CPT2 CRACR2A CRACR2B CRAT CREB3L3 CRELD1 CRELD2 CRISPLD2 CRLF2 CRY1 CRYL1 CRYZL2P-SEC16B CSF3 CSK CSPG5 CSRNP1 CSRP2 CSTF3 CSTPP1 CTBP1 CTDSPL CTIF CTNNBIP1 CTPS1 CTSV CTSW CTU2 CTXN2 CUEDC2 CUTA CXCL1 CXCL2 CXCL3 CXCL8 CXXC1 CXorf38 CYB5R5 CYC1 CYFIP1 CYFIP2 CYGB CYP11A1 CYP1A1 CYP24A1 CYP2J2 CYP2S1 CYS1 CYTH2 DAAM2 DAPK3 DBF4 DBF4B DBN1 DBNDD1 DCAF15 DCAKD DCK DCTN3 DCTPP1 DDA1 DDAH2 DDN DDT DDX11 DDX23 DDX28 DDX39A DDX41 DDX56 DEF6 DEF8 DEMA1 DENND1A DENND2A DEPDC1 DEPDC1B DEPDC4 DEPP1 DESI1 DGAT2 DGCR6L DGKA DGKZ DGUOK DHFR DHPS DHTKD1 DHX30 DHX32 DHX37 DIAPH3 DIS3L2 DKK1 DKK3 DLG4 DLGAP5 DMBT1 DMTN DNAAF19 DNAH11 DNAJB4 DNAJB5 DNAJC22 DNAJC6 DNAJC9 DNASE1 DNASE1L1 DNM1 DNM2 DNMT3A DNPH1 DOCK2 DOCK6 DOK4 DOP1B DPF1 DR1 DRAP1 DRC10 DRG2 DSCC1 DSN1 DTNB DTNBP1 DTX2 DTYMK DUS2 DUSP1 DUSP5 DUSP6 DVL1 DVL2 DYNC1I1 DYNC2I2 DYNLT1 DYNLT2B DYSF E2F1 EBPL ECHDC2 ECI2 ECM1 ECSCR ECT2 EDC4 EDN1 EDRF1 EED EFCAB11 EFEMP2 EFHD1 EFNB3 EFR3B EFTUD2 EGF EGFL7 EGR1 EGR2 EGR3 EIF2AK1 EIF2B2 EIPR1 ELP6 EMC4 EMC6 EME1 EME2 EML2 EML3 ENO2 ENO3 ENOSF1 ENSA ENTREP3 EPB41L4A EPB41L4B EPHA2 EPN1 EPN2 EPOP EPS8L2 ERAL1 ERBB3 ERCC2 ERCC6L ERFE ERI2 ERI3 ERRFI1 ESCO2 ESPL1 ESYT1 ESYT3 ETFA ETFB ETNK2 EVA1A EVI5L EVL EVPL EXO1 EZH2 FAABTP FAAP24 FABP4 FAHD2B FAM110A FAM131A FAM131C FAM149A FAM171A2 FAM193B FAM216A FAM24B FAM53C FAM9B FANCA FANCG FANCI FARP1 FARS2 FAS FASTKD4 FAT3 FBF1 FBH1 FBLN7 FBP1 FBRS FBXL19 FBXL5 FBXO43 FBXO5 FBXO6 FCGRT FCHO1 FCHSD1 FDFT1 FDXR FEN1 FERMT3 FEZF1 FFAR1 FGD1 FGF1 FGF5 FGFR1OP2 FGFR3 FGFR4 FH FHL2 FILIP1 FIRRM FJX1 FLAD1 FLI1 FLII FLOT1 FLOT2 FMC1 FMNL1 FMO3 FMO5 FN3K FN3KRP FNDC4 FOSB FOSL1 FOSL2 FOXM1 FRMPD4 FSBP FSTL1 FUBP1 FXR2 FZD2 FZR1 GAB2 GADD45A GADD45B GAK GALE GALK1 GAMT GAS2L1 GAS2L3 GATA2 GBP5 GCA GCDH GDF11 GDPGP1 GEMIN2 GEMIN6 GFAP GGA3 GGH GGT7 GINS1 GIPC1 GIT1 GLA GLI4 GLS2 GLYCTK GMFG GMIP GMNN GMPR GNA15 GNAI2 GNB2 GNB3 GNG11 GNGT2 GNL1 GOLGA8M GOT1 GPAA1 GPAT2 GPKOW GPN1 GPR137 GPR137C GPR153 GPR162 GPR176 GPR3 GPRC5A GPRC5B GPRIN1 GPSM2 GPSM3 GRAMD2A GRB2 GRB7 GREB1L GRK2 GRK6 GRWD1 GSDMD GSS GSTM2 GSTM4 GSTO2 GSTP1 GSTZ1 GTF2E2 GTF3C1 GTF3C5 GTF3C6 GTSE1 GUCD1 GUCY1B1 GUSB GYG2 GYS1 H1-10 H1-2 H2AC18 H2AC19 H2AJ H2AX H2BC12 H3-3B HACD1 HACL2 HAGH HARS1 HASPIN HAT1 HAUS4 HAUS5 HAUS8 HBE1 HBEGF HCLS1 HDAC7 HDGF HDGFL2 HDHD2 HELZ2 HES2 HES4 HES6 HES7 HEYL HHIP HID1 HIGD1A HIRIP3 HJURP HK1 HLTF HMBS HMG20B HMGB1 HMGB2 HMGB3 HMGN1 HMGN2 HMGN3 HMMR HMOX2 HNRNPDL HNRNPL HOMER2 HOMER3 HOOK1 HOOK2 HPCA HPSE HRAS HROB HSBP1 HSBP1L1 HSD17B6 HSD3B7 HSF2BP HSPA14 HSPA2 HSPB1 HSPG2 HVCN1 HYAL3 HYI ICA1 ICAM3 ID1 ID3 IDH2 IDH3B IER2 IER5 IFFO1 IFI27L1 IFI44 IFIT1 IFIT2 IFT122 IFT25 IFT81 IGFBPL1 IGHMBP2 IGSF3 IL17D IL18 IL1B IL23A IL24 IL7R ILK IMPA2 IMPDH1 INCENP INF2 ING1 ING2 ING3 INPP1 INPP4A INTS1 IQGAP3 IRAK1 IRF2BP2 IRF9 ISG15 ISOC2 ITGA7 ITGB3BP ITGB4 ITGBL1 ITM2C ITPKA ITPKB ITPRID2 JMJD7 JMJD7-PLA2G4B JMJD8 JPT1 JUN JUNB KANSL2 KAT14 KATNB1 KCNAB2 KCNS3 KCTD17 KCTD9 KDM2B KHK KIAA1755 KIF11 KIF14 KIF15 KIF18A KIF18B KIF20A KIF22 KIF23 KIF24 KIF2C KIF3C KIF4A KIF7 KIFC1 KIFC3 KISS1 KLC3 KLF10 KLF15 KLF6 KLHDC3 KMT5A KNL1 KNSTRN KNTC1 KPNA2 KRABD1 KRABD5 KRCC1 KRT15 KRT17 KRT8 KRT81 KSR1 LAMP3 LAMTOR4 LAMTOR5 LAT2 LAYN LBR LCORL LDLRAD2 LEF1 LENG1 LEO1 LHX4 LIG1 LIMA1 LIMCH1 LIMD2 LIMK2 LIN7B LIN9 LIPH LLGL2 LMAN2L LMCD1 LMNB1 LMNB2 LMO7 LMOD1 LMTK3 LOC102724159 LOC122539214 LOC128092247 LOXL2 LPCAT1 LPCAT4 LPO LRP2BP LRR1 LRRC20 LRRC40 LRRC41 LRRC45 LRRC59 LRRC61 LRRK1 LRTOMT LSM3 LXN LY6K LYPD5 LYPD6 LYPD6B LYST LZTS3 MACROD1 MAD1L1 MAD2L1 MAD2L2 MADD MAFF MAGEE1 MAGOHB MAK MAMDC2 MAP1LC3A MAP2K3 MAP2K7 MAP3K10 MAP3K11 MAP3K14 MAP3K15 MAP3K3 MAP4K2 MAPK12 MAPK3 MAPK8IP1 MAPK8IP3 MAPKBP1 MARCHF4 MARCHF5 MARCHF7 MARK4 MARS2 MARVELD1 MAST2 MAST3 MASTL MATN2 MATN3 MBIP MCF2L MCL1 MCM2 MCM4 MCM5 MCM7 MCRS1 MCU MCUB MDGA1 MDH1 MECR MED19 MED25 MED30 MEF2B MEGF6 MELK MEN1 METTL22 MFN2 MFSD12 MGLL MIB2 MICALL1 MICB MIEF2 MIEN1 MINDY4 MINK1 MIPEP MIS18BP1 MISP3 MKI67 MKNK1 MKS1 MLF1 MLF2 MLLT11 MLST8 MLX MMADHC MMP19 MMP24 MMP24OS MMS19 MNAT1 MND1 MNMIP1 MNS1 MOAP1 MOCS2 MOK MOXD1 MPC2 MPP2 MPPE1 MPZ MPZL2 MROH6 MRPL13 MRPL14 MRPL16 MRPL22 MRPL27 MRPL28 MRPL33 MRPL37 MRPL38 MRPL39 MRPL4 MRPL42 MRPL44 MRPL46 MRPL50 MRPL51 MRPL9 MRPS11 MRPS12 MRPS15 MRPS18A MRPS18C MSH5 MSRB2 MSRB3 MT2A MTA1 MTCH1 MTCL1 MTCL2 MTG1 MTHFD2L MTMR14 MTMR4 MTSS2 MTX1 MTX2 MVB12A MVB12B MXD1 MXD3 MYBL1 MYBL2 MYCBP MYCBPAP MYCL MYEF2 MYEOV MYL12B MYL6 MYL6B MYL9 MYLIP MYLK MYO19 MYO1C MYO1G MYO7B MYPN MYPOP MYRF MZT2B N4BP2L1 NAA38 NAA80 NARF NAT14 NAT16 NBEAL2 NBPF3 NCAPD2 NCAPD3 NCAPG NCAPG2 NCAPH NCAPH2 NCEH1 NCKIPSD NDC80 NDE1 NDNF NDUFAB1 NDUFAF8 NDUFB5 NDUFC2 NDUFC2-KCTD14 NDUFS3 NDUFS4 NDUFS7 NDUFV1 NECAP2 NECTIN2 NEGR1 NEIL3 NEK2 NELFA NELFB NENF NEURL1B NEURL4 NEXN NFATC4 NFKB2 NFKBIA NFKBIE NFKBIL1 NFKBIZ NFS1 NHERF1 NHP2 NIPSNAP1 NIPSNAP3A NIT1 NLGN2 NLRP3 NMB NMI NMNAT1 NMNAT3 NMRAL1 NMT2 NMU NNT NOG NOS1AP NOSIP NPEPL1 NPIPA9 NR2F2 NR4A1 NR4A2 NRGN NSD2 NSF NSMCE4A NT5DC4 NTAN1 NTN4 NUCB2 NUDC NUDCD1 NUDCD2 NUDT1 NUDT12 NUDT21 NUDT8 NUF2 NUP37 NUP54 NUP85 NUSAP1 NXN OAS3 OASL OAZ3 OBSL1 ODAD3 ODF2 OGG1 OIP5 OLFML2B ORC3 ORC6 OSBP2 OSBPL5 OSGIN1 OSGIN2 OTULINL OXLD1 OXSM OXTR P3H2 P3H3 P3R3URF-PIK3R3 P4HA3 PAAF1 PABIR2 PACC1 PACS1 PACS2 PAFAH1B3 PAGE5 PAIP2 PAK4 PALM PAN2 PANK4 PAQR4 PAQR8 PARD6A PARP1 PARPBP PASK PBK PBX3 PCBP4 PCED1A PCID2 PCSK7 PCYOX1L PDAP1 PDCD2L PDCD5 PDCD7 PDE1C PDE2A PDE4B PDE6D PDE9A PDK4 PDLIM2 PDLIM3 PDZD11 PDZD7 PEBP1 PER1 PET100 PET117 PEX16 PEX19 PEX6 PFAS PFKL PFKP PFN2 PGAM1 PGAM5 PGF PGGHG PGS1 PHB1 PHETA1 PHF1 PHF10 PHF19 PHF7 PHKG2 PHLDB1 PHLDB3 PHTF2 PI4K2B PI4KB PICK1 PIF1 PIH1D1 PIK3AP1 PIK3R3 PIM1 PIM3 PIMREG PIN1 PITPNC1 PITPNM1 PKIA PKIG PKMYT1 PKN1 PKN3 PLA2G6 PLA2R1 PLCB2 PLCB3 PLCG2 PLCXD2 PLEKHA2 PLEKHA4 PLEKHA6 PLEKHB1 PLEKHG3 PLEKHG4B PLEKHG5 PLEKHJ1 PLEKHM2 PLEKHO1 PLIN3 PLK1 PLK2 PLK4 PLS3 PLSCR3 PLXNB1 PMAIP1 PMEL PMF1 PMF1-BGLAP PMM1 PMPCA PNKP PNMA2 PNMA8A PNP PNPLA6 POC1A POC1B POLA2 POLD1 POLD3 POLE POLG POLH POLR2I POLR3GL POLR3K POLRMT POMGNT1 POMP POMT1 POP1 POP7 PPARD PPARG PPDPF PPFIA3 PPFIA4 PPIE PPIF PPIH PPM1F PPM1G PPME1 PPP1CC PPP1R12C PPP1R13L PPP1R1B PPP1R26 PPP2R2D PPP2R3B PPP2R5B PPP2R5D PPP4C PPP4R4 PPP5C PPP6R1 PPP6R2 PRAF2 PRC1 PRCD PRDM1 PRDM8 PREB PRIM1 PRKAR2B PRKCD PRKCZ PRKD2 PRMT7 PROCR PRPS1 PRPSAP1 PRR11 PRR19 PRRG4 PRSS12 PRSS3 PSD4 PSG1 PSMA2 PSMA4 PSMB3 PSMB8 PSMB9 PSMC6 PSMD13 PSMD2 PSMD3 PSRC1 PSTPIP2 PTGES3L-AARSD1 PTGS1 PTGS2 PTK7 PTN PTOV1 PTPMT1 PTPRB PTTG1 PXMP2 PXMP4 PYCARD QARS1 QPRT QTGAL R3HCC1 R3HDM4 RAB11FIP3 RAB11FIP5 RAB15 RAB20 RAB24 RAB32 RAB34 RAB3IL1 RAB40C RAB5B RAB5IF RABEP2 RACGAP1 RAD21 RAD21L1 RAD51 RAD51AP1 RAD54B RAD54L RADIL RAN RANBP1 RANGAP1 RAP1GAP RAPGEF1 RAPGEF3 RASA4 RASA4B RASD1 RASSF2 RBM24 RBX1 RCAN2 RCCD1 RCN3 RCOR2 RCSD1 RDM1 RECQL4 RECQL5 REEP2 REEP6 RELL2 RELT RETREG3 REXO5 RFC2 RFC4 RFC5 RFX5 RGL2 RGL3 RGMB RGS12 RGS19 RGS4 RGS9 RHBDL2 RHOB RHOC RHOJ RHOT2 RHOU RHPN1 RHPN2 RIBC2 RIC8A RILP RILPL1 RILPL2 RIPK2 RIT1 RMI2 RNASEH2A RNASEH2C RND3 RNF112 RNF135 RNF166 RNF180 RNF26 RNF5 RNPEP RNPS1 RPA1 RPA2 RPA3 RPE RPL26L1 RPL36AL RPL39L RPN1 RPS6KA1 RPS6KB2 RPS6KL1 RPUSD3 RPUSD4 RRAS RRM2 RSKR RTCB RTEL1 RTF2 RTKN2 RTN2 RTTN RUMY1 RUMY2 RUMY3 RUMY4 RUVBL2 SAAL1 SACK1D SAE1 SALL2 SAMD14 SAP30 SAP30L SAPCD1 SAPCD2 SARNP SARS2 SBK3 SBSN SCAP SCARA3 SCARF1 SCARF2 SCLT1 SCN5A SCNM1 SCNN1D SCO1 SCOC SCRIB SCRN2 SCUBE3 SDF2L1 SDHA SDHAF4 SDHB SDR42E1 SEC14L6 SEC23A SELENBP1 SELENOH SELENOK SELENOT SEM1 SEMA3F SEMA3G SEMA4F SEMA7A SEPTIN10 SEPTIN3 SEPTIN5 SEPTIN7 SEPTIN8 SERPINB7 SERPING1 SESN2 SFI1 SFT2D3 SGK1 SGO1 SGO2 SGSM2 SGSM3 SH3BP5 SH3BP5L SH3GLB2 SHB SHC1 SHC2 SHCBP1 SHKBP1 SHMT1 SIKE1 SIN3B SIPA1 SIPA1L3 SIX2 SIX5 SKA1 SKA3 SKAP1 SLAIN1 SLBP SLC12A4 SLC16A14 SLC20A2 SLC25A10 SLC25A19 SLC25A28 SLC25A39 SLC25A42 SLC26A6 SLC2A4RG SLC35E4 SLC37A4 SLC38A10 SLC40A1 SLC44A2 SLC45A3 SLC4A4 SLC4A8 SLC75A1 SLC8B1 SLCO1B3 SLIRP SLX1B SLX4 SLX9 SMARCA4 SMARCB1 SMC4 SMCO2 SMIM19 SMIM38 SMPD4 SMS SMTN SMYD2 SNAP47 SNAPC1 SNAPC3 SNAPIN SNCAIP SNRNP25 SNRNP27 SNRNP70 SNRPA SNRPA1 SNX14 SNX7 SOCS3 SORD SPA17 SPAG5 SPARC SPATA32 SPC24 SPC25 SPDL1 SPEG SPHK1 SPINDOC SPIRE2 SPN SPOCD1 SPRED3 SPRY1 SPRY2 SPRYD4 SPTAN1 SPTB SPTBN4 SRCIN1 SRGN SRSF3 SRSF7 SSH3 ST3GAL4 STAP2 STARD10 STARD6 STARD8 STAT1 STAT5A STAT5B STEEP1 STK17A STK25 STK32C STMN1 STMN3 STOML2 STRADA STUB1 SULT1A4 SUSD3 SUV39H1 SYDE1 SYNE1 SYNE3 SYNGR1 SYTL3 SZT2 TACC3 TADA3 TAF10 TAFAZZIN TAGLN TAGLN3 TANGO6 TAP1 TAP2 TARS2 TBC1D1 TBC1D2 TBC1D31 TBXAS1 TCF19 TCIRG1 TDP1 TDRD7 TECPR1 TEDC1 TEDC2 TELO2 TEN1 TESMIN TEX22 TFDP1 TFE3 TFPI2 TFPT TGFB2 TGIF2-RAB5IF THAP4 THBS4 THEM6 THOC3 THOC5 THOC6 THOC7 THOP1 THSD8 TICRR TIGD1 TIGD3 TIMELESS TIMM22 TIPE1 TJP2 TJP3 TK1 TLE1 TLN2 TM4SF1 TMCC2 TMCO6 TMED4 TMEFF1 TMEM101 TMEM106C TMEM120A TMEM129 TMEM141 TMEM14A TMEM14B TMEM160 TMEM161A TMEM183A TMEM265 TMEM54 TMEM65 TMEM71 TMIE TMPO TMSB10 TMTC2 TMUB2 TNFAIP3 TNFRSF11A TNFRSF1B TNFSF12 TNFSF12-TNFSF13 TNIP2 TNK2 TNNT1 TOMM40 TONSL TOP2A TP73 TPST1 TPX2 TRA2A TRA2B TRABD TRAFD1 TRAIP TRAP1 TRAPPC12 TREX1 TRIM14 TRIM21 TRIM27 TRIM41 TRIM45 TRIM55 TRIM59 TRIM6 TRIM6-TRIM34 TRIM63 TRIM7 TRIP13 TRIP6 TRMT10A TRMT11 TRMT2B TROAP TRPT1 TSC22D4 TSEN34 TSEN54 TSLIG3C TSNAXIP1 TSPAN12 TSPAN13 TSPAN33 TSPO TSPOAP1 TSPYL4 TSR2 TSTD1 TTC1 TTC13 TTC32 TTC38 TTI1 TTK TTLL11 TUBA1B TUBA1C TUBB TUBB2A TUBB3 TUBB4B TUBB6 TUBG1 TUBG2 TUBGCP3 TUBGCP6 TUFM TXNIP TXNRD2 TXNRD3 TYK2 TYMS TYRO3 TZMP1 U2AF1 UAP1 UBALD2 UBASH3B UBE2C UBE2J2 UBE2S UBE2T UBL5 UBR7 UBTD1 UCK1 UCP2 UHRF2 UIMC1 ULK2 UNC13D UNC45A UNC93B1 UQCC3 UQCR10 UQCRC1 UQCRFS1 USP18 USP19 USP21 USP39 USP4 USP5 UTS2B VAMP7 VANGL1 VASH1 VASP VCF1 VDAC3 VEPH1 VOPP1 VPS16 VPS25 VPS26B VPS33B VPS51 VPS72 VRK1 VRK3 WASF1 WDR1 WDR54 WDR59 WDR62 WDR90 WDTC1 WIPF1 WIPI2 WNT5B WRAP53 WRAP73 WSB2 WWC1 XAB2 XKR8 XRCC1 XRCC4 YEATS4 YIPF2 YWHAH ZBED1 ZBED11 ZBTB24 ZC3H12A ZC3H3 ZC4H2 ZCCHC17 ZDHHC7 ZER1 ZFPL1 ZFYVE19 ZFYVE28 ZGPAT ZMIZ2 ZNF185 ZNF219 ZNF395 ZNF414 ZNF496 ZNF512B ZNF519 ZNF582 ZNF598 ZNF668 ZNF689 ZNF692 ZNF717 ZNF787 ZNF83 ZNF862 ZNF880 ZSCAN5A ZWINT ZYX

Column: ADVS-9999-e78319-s002.xlsx-Sheet1-Unnamed_8
Genes (14): ANKRD34B CYP2E1 ERVK3-1 KBTBD8 KCNH8 KITLG LGR5 METTL25 PCDH10 PJVK SNED1 TMEM232 ZMIZ2 ZNF878

Column: ADVS-9999-e78319-s002.xlsx-Sheet1-Unnamed_12
Genes (449): A1CF ABCB1 ABCC9 ABCD2 ACKR4 ACSS3 ACTN3 ADAM28 ADAMTS3 ADAMTSL1 ADGRF3 ADGRL3 ADGRV1 AGBL3 AGTR1 ALB ALG11 ANGPTL1 ANKRD44 AQP3 ARC AREG ARHGAP25 ARHGEF33 ARHGEF37 ARID5B ARL14 ART3 ASCL1 ASXL3 ATP8B4 BAAT BANK1 BCL2L2-PABPN1 BHLHE22 BMP3 BRINP3 BST1 BTK BTN1A1 C10orf88 C13orf46 C1S C1orf116 C21orf91 C3 CALB1 CALCR CALCRL CAPN3 CARD9 CASP10 CATSPERT CCDC30 CCDC73 CCNA1 CCSER1 CD109 CD163 CD226 CD274 CD36 CDC20B CDH19 CDKL3 CDON CFAP141 CFAP299 CFAP43 CFAP44 CFAP54 CFHR1 CHODL CHRM3 CKM CKMT2 CLEC2B CMKLR2 CNGB3 CNKSR1 COL11A1 COL11A2 COL14A1 COL19A1 COL21A1 COL24A1 COL5A2 CPS1 CRPPA CSF1R CSMD3 CSRNP3 CUBN CWC15 CXCR4 CYP26A1 CYTIP DAAM1 DBR1 DCAF4L1 DDX25 DEF6 DENND2C DEPDC4 DGKI DIO2 DIS3 DKK1 DKK2 DLG2 DLL1 DNAH11 DNAH12 DNAH6 DNAJB4 DNLZ DNM3 DOP1A DSC1 DUXB DYNLRB1 ECT2L EFCAB12 EID3 ENAM ENKUR ENPP2 EPB41L4A EPHA3 EPHA7 ERBB4 ERCC5 EREG ERICH3 ERVK3-1 ESR1 ESRRG EXD1 EXTL2 F2 FAM111B FAM81B FAM86B2 FBXO16 FGF7 FGFR3 FLRT3 FOS FRK FRMD4B FSTL5 FUT3 GABRA1 GABRB2 GABRG1 GAL3ST1 GALNT3 GARIN1A GBP6 GCNA GJA1 GMNC GOPC GPATCH2 GPC5 GPR156 GPR62 GPR83 GPT GREM2 GRIK2 GRIN1 GRM1 GTF2F1 H1-5 H2AC13 H2AC4 H2BC13 H2BC17 H2BC9 H3C12 H3C2 H3C7 H3Y1 H4C8 HAUS3 HERC6 HGD HHIPL2 HLA-DMA HMCN1 HUS1B IBSP ID2 IFIT3 IL13RA2 IMPG2 ING3 IQSEC3 ITGB1BP2 JMJD1C JSRP1 KBTBD8 KCND2 KCNH7 KCNMB3 KDM4D KDM4E KITLG KLHL15 KLHL28 KLHL41 KLLN KYNU LEKR1 LGR5 LMO3 LNP1 LONRF2 LRP1B LRP2 LRRC4C LRRC63 LRRIQ1 LTA LUZP2 MALRD1 MAP2 MBIP MCTP1 METTL25 MFAP5 MGAT4C MISP MLIP MLNR MMP1 MMP10 MMP19 MPP4 MPZL3 MRC1 MRPS18C MSANTD1 MSR1 MYBPC1 MYO15A MYOM1 NAA11 NAALADL2 NAP1L5 NAT1 NBPF4 NBPF6 NDST3 NEDD4 NEUROG2 NIBAN3 NIM1K NKAIN2 NKPD1 NLRC4 NPIPB2 NR2E1 NRCAM NRXN1 NTS NUTM1 NXF2 OCIAD2 OLFM3 OPN3 OR2B6 OSR2 OTOGL PABIR3 PAH PARD6B PCDH10 PCDH15 PCDH18 PCDH8 PCDH9 PCDHA3 PCDHA5 PDE1C PDE3A PDE4B PDE6G PGCKA1 PIH1D2 PKHD1L1 PLAG1 PLCXD3 PLD4 PLSCR4 PLXNC1 PNP POLR2J3 POU4F3 PPFIA2 PREX2 PRPH2 PRRG4 PRSS35 PSMA6 PTAFR PTCHD4 PTGER3 PTPRO PYGM RAD21L1 RALYL RBBP6 RBM47 RBM7 REELD1 RFPL2 RFPL4A RFPL4AL1 RFX6 RGS2 RGS4 RGS5 RHOBTB1 RIMS1 RIMS2 RND3 RNF224 RNF6 RPA4 RPS6KL1 RRAD RUNDC3B RYR1 SAXO2 SBSN SCIN SCML1 SCN1A SCN3A SELL SEMA3A SERPINF2 SERPINI1 SGIP1 SGPP2 SHC4 SHLD3 SLC13A4 SLC16A6 SLC25A34 SLC26A7 SLC31A2 SLC34A2 SLC34A3 SLC38A4 SLC4A10 SLC5A5 SLC6A12 SLC6A13 SLC9A9 SLCO1B1 SLITRK1 SLITRK3 SLU7 SMIM24 SNAI1 SOX5 SOX6 SPATA9 SPHKAP SPINK1 SPOCK3 SPON1 SPTBN5 SRSF8 STXBP5L SYNJ1 SYTL5 TAC1 TAS1R1 TAS1R3 TBR1 TBX4 TCEANC TDO2 TEK TENM2 TENT5A TEX14 TEX15 TFEC TFPI THSD7A THSD7B TLL1 TLX3 TMEM156 TMEM232 TMEM236 TMTC1 TNFRSF19 TNIP3 TNNC2 TP63 TPH2 TRANK1 TRAPPC6B TRIM2 TRIM36 TRIM49 TRIM49D2 TRIM64B TRPC6 TSHR TSLP TSPAN19 TSPAN8 TTN TYRP1 TZMP1 UNC80 USH2A UTS2B VEGFD VEPH1 WDR72 WDR97 XAGE1B XIRP2 YIPF7 ZBTB20 ZC2HC1C ZNF214 ZNF233 ZNF280A ZNF311 ZNF385B ZNF491 ZNF563 ZNF611 ZNF654 ZNF66 ZNF684 ZNF705A ZNF804A ZSCAN5B ZSCAN5C
